Paper: PMC11362013
Source: Rummagene, which extracts columns of genes from supplementary tables. Genes are given as human symbols even where the study used another organism, and not in the table's order.

Column: 41590_2024_1922_MOESM4_ESM.xlsx-Supplementary_Table_4-Unnamed_1
Genes (102): FASN, MTOR, ACIN1, DOCK7, H1-2, MYH10, HTT, EP300, GBF1, TANC2, MED12, URB1, THOC2, PRPF8, SCRIB, SPTAN1, AFDN, SUPT6H, CREBBP, ZGRF1, GAPDH, GAPVD1, MYH11, ASCC3, ATR, UBR5, USP9X, RESF1, MYO18A, RTTN, POLE, DOCK6, NUMA1, GTF3C1, CIT, KNTC1, KDM3B, MYH14, ACACA, CAD, ATP2B1, DNAJC13, CKAP5, SPTBN2, ARFGEF1, MYH9, WDR81, TLN1, HELZ, TUT4, EIF4G3, ZNF638, PLXNA1, DENND4A, MED12L, CDSN, TBR1, SLK, CNOT1, MYO9B, ARHGAP21, ATM, DIDO1, MYO9A, ZFYVE26, CEP170, SNRNP200, FLNB, PATJ, ATG2B, PRSS3, MED1, PI4KA, KIAA0586, FLNA, SPG11, POLR2A, ATG2A, ARHGEF40, GCN1, ZMYM3, ACTA2, MCM3AP, CNOT12, BRCA2, MKI67, LYZ, DENND4C, FLNC, DMBT1, KIAA1671, THBS1, HEATR1, INTS1, SIPA1L3, SPTBN1, PRRC2A, TRIP11, USP24, CPS1, DOP1B, EIF4G1

Column: 41590_2024_1922_MOESM5_ESM.xlsx-1a-AIRE_transcripts_relative_to_other_gene_X_transcripts_in_Dox-inducible_AIRE-expressing_4D6_cells_Fig_1a_bottom_panel
Genes (8): MED1, RPL31, AIRE, GAPDH, RPL18, ACTB, HPRT1, EP300

Column: 41590_2024_1922_MOESM10_ESM.xlsx-6a-Unnamed_0; 41590_2024_1922_MOESM10_ESM.xlsx-6a-Unnamed_8; 41590_2024_1922_MOESM11_ESM.xlsx-1c-Unnamed_0; 41590_2024_1922_MOESM17_ESM.xlsx-7c-Unnamed_0; 41590_2024_1922_MOESM17_ESM.xlsx-7c-Unnamed_8
Genes (5): RIC8A, RPL31, IGFL1, CD4, STX10
